Paper: PMC9167525
Source: Rummagene, which extracts columns of genes from supplementary tables. Genes are given as human symbols even where the study used another organism, and not in the table's order.

Column: 12864_2022_Article_8653.nxml--Hub_MM
Caption: the six physiological traits (Table 3 shows significant heart ME trait correlations, and Table **5**)  Brain Significant Module Trait CorrelationsMAP3K5LOC105919139CIAO2BRAD17APOC1
Genes (7): MOSPD2, NCKAP5L, SAC3D1, TRAFD1, TXLNA, WNT5B, YIF1B
